Paper: PMC2966395 (part 2 of 2)
Gene lists read by software from the paper's tables and supplementary files (Rummagene). Names were converted to human gene symbols, whatever the organism studied; row order is not kept.

Column: pone.0013703.s001.xls-Supp_Table_1-Gene
Caption: described [34]. The primer pairs D17S1290 and D21S2055 were used; sequences are provided in **Table S1**  List of primers used for qRT-PCR and DNA fingerprinting analyses.(0.03 MB XLS)  Click here for additional data file
Genes (18): ACTB CDX2 CER1 DNMT3B DPPA4 FGF4 FOXF1 GAPDH GATA3 GDF3 HAND1 ID2 KRT7 LEFTY1 NANOG POU5F1 SOX2 TERT

Column: pone.0013703.s003.xls-1a-Unnamed_1
Caption: (555 genes, e.g. CNTFR, SIX6) (Figure 4C, the entire gene lists are presented in **Table S3**)  Complete gene lists reported in the ESC/AFiPSC/AFC-Venn diagram (Figure 4C). Spreadsheet 1 a–c: Self-renewal signature, 1299 genes, (a) gene list (GL), (b) DAVID functional annotation chart (DFACha), (c) DAVID functional annotation clustering (DFAClu). Spreadsheet 2 a–c: ESC-specific genes, 257 genes, (a) GL, (b) DFACha, (c) DFAClu. Spreadsheet 3 a–c: AFiPSC-specific genes, 555 genes, (a) GL, (b) DFACha, (c) DFAClu. Spreadsheet 4 a–b: Housekeeping genes, 6934 genes, (a) GL, (b) DFACha. Spreadsheet 5 a–c: Overlap ESCs and AFCs, 125 genes, (a) GL, (b) DFACha, (c) DFAClu. Spreadsheet 6 a–c: Donor cell memory, 350 genes, (a) GL, (b) DFACha, (c) DFAClu. Spreadsheet 7 a–c: Donor cell-specific genes, 665 genes, (a) GL, (b) DFACha, (c) DFAClu.(5.87 MB XLS)  Click here for additional data file
Genes (1185): ABHD12B ABHD6 ABLIM1 ACACB ACAP1 ACHE ACSBG1 ACSM3 ACTA1 ACTC1 ACTN3 ACVR1B ACVR2B ADAMTS19 ADAMTS9 ADAMTSL2 ADCY1 ADCY5 ADD2 ADD3 ADGRE2 ADGRG2 ADGRG5 ADGRV1 ADPRHL1 ADRA2C AGMAT AHSP ALPL AMH AMHR2 ANGPT2 ANGPTL2 ANKDD1A ANKFY1 ANKLE1 ANKRD26 ANO2 ANO9 AP3B2 AP3M1 APCDD1 APLNR APOA1 APOA2 APOBEC3G APOC1 APTX AQP6 ARFIP1 ARG2 ARHGAP17 ARHGAP24 ARHGAP28 ARHGAP4 ARHGAP9 ARHGEF10L ARHGEF16 ARHGEF39 ARK2C ARSG ART5 ASCL1 ASCL2 ASF1B ASGR1 ASIC3 ATCAY ATE1 ATF7IP2 ATG9A ATP5IF1 ATP5MC2 ATP8B3 ATP9B ATXN2L ATXN3 AXIN1 AXIN2 B3GALT4 B3GAT1 BANP BATF3 BCAN BCAP29 BCAS3 BCL11A BEND4 BEND5 BEST2 BEST4 BEX5 BLM BMPR1A BRAF BSG BSN BST2 BTN2A1 BTRC C11orf71 C18orf54 C1QL1 C1QTNF4 C1R C1orf21 C1orf56 C1orf94 C4orf36 C5 CA14 CA2 CA4 CABLES2 CACHD1 CACNA1E CACNG6 CALML4 CAMKV CAMSAP3 CAMTA1 CAND2 CAPN11 CAPN12 CARMIL2 CARMIL3 CBLC CBLN1 CBX7 CCDC110 CCDC17 CCDC171 CCDC172 CCDC3 CCKBR CCM2L CCNE1 CD19 CD1D CD247 CD40 CD47 CD52 CD72 CD79B CD83 CDC42SE2 CDC50B CDC6 CDC7 CDH1 CDH23 CDH3 CDK16 CDK3 CEACAM1 CEBPA CELF1 CELSR1 CELSR3 CENPU CEP152 CEP162 CEP72 CER1 CERS4 CES3 CHAF1A CHGA CHIC1 CHODL CHRNA3 CHST13 CHST4 CHST6 CHST8 CHST9 CIB2 CITED1 CKMT1A CKMT1B CKMT2 CLC CLCN2 CLCNKB CLDN10 CLDN19 CLDN20 CLDN23 CLDN3 CLDN6 CLDN7 CLDN9 CLIC6 CLPSL2 CLTRN CNMD CNOT6L CNTNAP2 CNTNAP3 COBL COL23A1 COL2A1 COL9A2 COP1 COQ8B CPAP CPNE1 CPS1 CPT1B CPVL CPXM1 CPXM2 CRABP1 CRLF1 CRNKL1 CROCC CRYBA4 CRYM CSF2RA CSNK2A1 CSPG5 CSPP1 CST1 CSTF2T CTCFL CTDSPL2 CTSH CUZD1 CXCL12 CXXC4 CYB5R2 CYP11A1 CYP27A1 CYP27B1 CYP4X1 CYYR1 DACT2 DAZAP1 DCTN3 DDX11 DDX25 DEF6 DHDH DHX58 DIP2A DKK4 DKKL1 DLG2 DLGAP2 DLK1 DLL1 DLL3 DMKN DMPK DNAAF2 DNAJC16 DNASE1L1 DPEP3 DPH1 DPH6 DPPA2 DPPA4 DPPA5 DPY19L3 DRAXIN DRC11 DSCAM DSCC1 DSN1 DTL DTNB DUSP16 DYNC1I1 DYNC2H1 DZANK1 EAF2 EBAG9 EBI3 ECEL1 ECSIT EEIG2 EFNB1 EHMT1 EIF6 EME1 EML1 ENHO ENPP1 ENPP2 ENTPD1 EOMES EPHA3 EPHB1 ERBB3 ERC2 ERGIC1 ERLIN1 ERMP1 ESPN ESPNL ETV4 EXPH5 F10 F11R FAAH FABP6 FABP7 FAM110B FAM110D FAM163A FAM184A FAM222A FAM43B FAM76B FANCD2 FARP2 FARSB FBN3 FBP1 FBXL16 FBXO15 FBXO3 FCF1 FERMT3 FGD5 FGF12 FGF17 FGF19 FGF8 FILIP1 FKBPL FLAD1 FLVCR2 FNBP1L FNDC5 FOLH1 FOLR1 FOXA3 FOXD3 FOXQ1 FRAT1 FRZB FTCD FUT6 FXN FXYD1 FXYD7 FZD5 FZD8 GABBR2 GABRA5 GABRB3 GAD1 GADD45G GAL GALM GALNT12 GALNT16 GALNT17 GALNT18 GAS2L3 GAST GATM GBX2 GDF3 GDPD2 GGT1 GGT7 GJA4 GJC1 GK GLDC GLDN GLI3 GLS2 GNA14 GNAL GNB1L GNB3 GNG2 GNG4 GNG7 GOLT1A GPAM GPATCH4 GPC3 GPHN GPM6B GPNMB GPR160 GPR3 GPR63 GPRC5B GRB7 GRHL2 GRIK5 GRM2 GRM4 GRM8 GRP GRPR GRTP1 GSDMB GUCA1A GZF1 HAND1 HAPLN4 HAS3 HASPIN HBA2 HCN4 HELB HELLS HERC5 HESX1 HEY2 HEYL HLA-DOA HLA-DPA1 HLA-G HOXD3 HPDL HPGD HPN HRC HS3ST1 HSD11B2 HSPA12B HSPD1 HTR1E ICE2 IDH3B IDI1 IDO1 IER2 IFI27 IFI30 IGDCC3 IGDCC4 IGF2BP1 IGSF1 IGSF11 IGSF21 IGSF3 IGSF9 IL17RB IL17RD IL20RB IL23A ILF3 INHBE INSM1 IQGAP2 IRX2 IRX3 ISLR2 ITGB2 ITGB3BP ITLN2 JAG2 JAM2 JPH1 JPH3 KANK3 KANK4 KATNAL1 KATNAL2 KAZALD1 KBTBD8 KCNA5 KCNE5 KCNF1 KCNG1 KCNG2 KCNH6 KCNK12 KCNK17 KCNK5 KCNMB1 KCNMB4 KCNN2 KCNN3 KCNQ2 KCTD2 KDF1 KDM4C KDR KEAP1 KEL KHDRBS3 KIAA0408 KIAA1958 KIF17 KIF18A KIF1A KIF23 KIF5C KIRREL2 KISS1R KIT KLF15 KLF4 KLHL23 KLHL5 KLHL7 KLKB1 KLRG2 KMT5B KNL1 KREMEN2 KRTCAP3 KRTDAP KY L1TD1 LAMA2 LAMC3 LAMP5 LARGE2 LCN15 LCP1 LDB2 LDLRAD3 LEF1 LEFTY1 LEFTY2 LEMD1 LFNG LGALSL LHX6 LIG3 LIN28A LIN28B LIN7A LIN9 LINGO1 LLGL2 LMLN LNPEP LPAR3 LRAT LRFN5 LRP2 LRRC3B LRRN1 LRRTM1 LRRTM4 LTB4R LUC7L LUC7L2 LZIC MACF1 MAD2L1BP MAFB MAFF MAGEA4 MAGED1 MAL MAMDC4 MAN1C1 MAP2K6 MAP4K1 MAP4K4 MAP7 MAPDA MAPK15 MAPK7 MAPK8IP1 MARCHF2 MARK1 MARVELD3 MAST1 MASTL MAZ MBTD1 MCM10 MCM8 MCOLN2 MCOLN3 MDM4 MDN1 MED17 MEIS3 MFHAS1 MFNG MIIP MISP MIXL1 MKI67 MLH3 MLXIPL MMAB MMP9 MND1 MNS1 MOB3B MOB4 MRAP2 MREG MRPL11 MRPL39 MRRF MSI1 MSX1 MT1H MT1M MTARC2 MTBP MTO1 MTRR MTSS1 MUSTN1 MUTYH MX2 MYB MYBBP1A MYCBP MYCN MYH3 MYL7 MYO3A MYOZ1 MYRFL MYT1 N4BP3 NAALAD2 NANOG NAP1L1 NAP1L3 NAV2 NCKIPSD NECAB2 NEFL NEFM NEK2 NEK4 NEK8 NELFA NELL2 NEURL2 NFATC2IP NFATC3 NFE2 NFYA NFYB NKD1 NKD2 NLGN1 NLRP2 NLRP7 NMNAT2 NMRK2 NMU NODAL NOL9 NOS3 NOVA1 NPAT NPTX1 NPTX2 NPY NR1D2 NR2C2AP NR5A2 NR6A1 NRROS NRTN NSG1 NSUN7 NT5M NUF2 NUP210 NUP35 ODAD4 OLFM2 OR52A5 ORC4 OTX2 OVOL2 OXCT2 P2RX2 P4HA1 PACSIN1 PAIP2 PAK6 PANK1 PARD6A PARM1 PARP11 PARP3 PARPBP PASK PATJ PBRM1 PBX1 PBX4 PCBD2 PCDH1 PCDH11X PCDH17 PCDH19 PCDHA11 PCDHB5 PCP4 PCSK9 PDE3B PDE4C PDE6B PDGFA PDIK1L PDZD4 PEMT PFKFB2 PGAP1 PGBD2 PGBD5 PHACTR1 PHF11 PHF21B PHLPP1 PI15 PIGN PIK3C2B PIK3R4 PILRA PILRB PIP5KL1 PIPOX PITX1 PJA1 PKMYT1 PLA2G10 PLA2G2D PLA2G3 PLA2G6 PLA2G7 PLAA PLAAT5 PLAC8L1 PLAC9 PLAGL1 PLCB2 PLCG2 PLCL2 PLEKHB1 PLEKHG6 PLEKHH1 PLLP PLP1 PLPP7 PLSCR1 PMEL PMEPA1 PNMA3 POGZ POLA1 POU2F1 POU3F1 POU5F1 POU5F1B PPARGC1A PPARGC1B PPFIBP2 PPM1A PPM1B PPM1E PPP1R12C PPP1R16B PPP1R1A PPP2R2C PPP2R5C PRAME PRG2 PRKDC PRODH PROK2 PROM2 PRRG2 PRRG4 PRRT2 PRSS1 PRSS12 PRSS16 PRSS8 PSMC3IP PTBP2 PTCH1 PTCHD1 PTGES PTH1R PTK2B PTP4A3 PTPRA PTPRD PTPRG PTPRN PTPRU PTPRZ1 PVALB QPCT QTGAL QTRT2 R3HDM2 RAB11FIP4 RAB20 RAB25 RAB33A RAB3C RAB3IL1 RAD51D RAD54L RALGPS1 RAMP2 RAPGEF3 RAPGEFL1 RARRES2 RASD1 RASGRP2 RASIP1 RASL10A RASL11B RASL12 RBAK RBBP9 RBKS RDH16 RDH5 RDM1 RECQL5 REEP1 RESF1 REST RET RFC3 RFC5 RFTN2 RGMA RGS16 RHBDL3 RILP RIMKLA RIMS3 RIMS4 RIPOR2 RIPPLY3 RNASE1 RNASE4 RND1 RNF112 RNF125 RNF128 RNF138 RNF14 RNF175 ROR2 RPP25 RPRD2 RPRM RPRML RPS6KA5 RPS6KL1 RRAGD RTKN RTN1 RTN2 RTN4R RUFY2 RYR1 S1PR5 SALL1 SALL3 SALL4 SAMD3 SAPCD1 SAR1B SART3 SATB2 SAV1 SCAND3 SCG3 SCGB3A2 SCLY SCML2 SCN4A SCRN2 SDF4 SDK2 SEC24C SELENBP1 SELENOV SEMA4A SEMA4C SEMA5B SEMA6C SEPTIN3 SERPINA5 SERTAD3 SESN2 SF3A1 SFRP2 SFTPD SH2D3A SH3GL2 SH3GL3 SHF SIAH1 SIRT4 SIX3 SKA1 SKA3 SLC13A5 SLC15A2 SLC15A3 SLC16A10 SLC16A9 SLC19A3 SLC1A3 SLC22A15 SLC25A18 SLC25A19 SLC25A21 SLC25A34 SLC25A35 SLC26A11 SLC27A2 SLC30A3 SLC35F1 SLC44A4 SLC49A3 SLC4A8 SLC51A SLC52A3 SLC6A15 SLC6A16 SLC7A10 SLC7A14 SLC7A3 SLC8A2 SLC9A9 SLFN13 SLIT2 SMARCA5 SMC1A SMC6 SMN1 SMN2 SMPD2 SMPDL3B SMYD5 SNAP25 SNCAIP SNN SNORC SNTG2 SOCS4 SORL1 SOSTDC1 SOX12 SOX18 SOX2 SOX21 SOX3 SOX8 SP6 SP8 SPAG5 SPATA6 SPATS1 SPINK1 SPINK2 SPINT1 SPPL2B SRARP SREK1IP1 SRGAP3 SSX2IP ST14 ST3GAL6 ST8SIA2 ST8SIA5 STAU1 STMN2 STRC STX2 SULT2B1 SURF2 SUSD3 SYK SYN2 SYNDIG1 SYT13 SYT17 SYT4 SYT6 SYT7 TAB1 TAC3 TAF1 TAFA4 TAMALIN TARDBP TBC1D25 TBC1D5 TBX6 TBXT TCEA1 TCEAL2 TCERG1 TCF20 TCF7 TEAD4 TEPSIN TERT TESC TESK2 TESMIN TET1 TFAP2C TFAP4 TFCP2L1 TFF3 THBS4 THRAP3 TIAM1 TICRR TIMP4 TJP3 TLE2 TM4SF18 TM6SF1 TM6SF2 TMC7 TMCO6 TMEFF2 TMEM121B TMEM125 TMEM31 TMEM35A TMEM40 TMEM47 TMEM52 TMEM70 TMEM88 TMEM89 TMOD1 TMPRSS2 TMT1B TMTC2 TNFRSF10C TNIK TNMD TNNC2 TNNT1 TONSL TOPBP1 TP53I11 TPRN TRAIP TRAPPC2 TRDMT1 TRIM17 TRIM24 TRIM41 TRIM6 TRIM71 TRIM9 TRUB1 TSC2 TSPAN18 TSPAN7 TSPOAP1 TTLL4 TTR TTYH1 TXLNG TXNDC16 TYW3 UBE2C UBE2I UBE2L6 UFL1 UGT3A1 UGT3A2 UHRF1 UHRF2 ULK1 UNC5A UNC5B UNC5D UNC79 UPK1A USP19 USP21 USP44 USP45 USP46 UTF1 UTP15 VAV2 VAV3 VCPKMT VCX VCX3B VENTX VIPR1 VPS13C VRTN VSNL1 VWA5A WASHC2C WDR33 WDR62 WDR72 WFDC2 WFIKKN1 WHRN WIPF3 XPO4 YBEY YBX2 ZBTB3 ZBTB39 ZBTB46 ZBTB8A ZC3H12B ZCCHC12 ZDHHC11 ZDHHC19 ZFAND1 ZFAND6 ZFP42 ZFP82 ZFYVE16 ZIC2 ZIC3 ZIC4 ZKSCAN7 ZNF101 ZNF136 ZNF160 ZNF165 ZNF197 ZNF202 ZNF215 ZNF232 ZNF236 ZNF256 ZNF280B ZNF300 ZNF311 ZNF331 ZNF385B ZNF385D ZNF396 ZNF397 ZNF398 ZNF417 ZNF418 ZNF423 ZNF431 ZNF483 ZNF502 ZNF507 ZNF510 ZNF519 ZNF543 ZNF574 ZNF586 ZNF597 ZNF625 ZNF630 ZNF644 ZNF646 ZNF660 ZNF670 ZNF682 ZNF695 ZNF763 ZNF875 ZNF93 ZSCAN10 ZSCAN12 ZSCAN5A ZWILCH ZXDB

Column: pone.0013703.s003.xls-2a-Unnamed_1
Genes (234): A2ML1 AADAT ABCG1 ACADSB ACRV1 ACSS2 ADAMTS20 ADSS1 AFP AKAP1 AKAP14 AKAP7 ALG10 ALOX5 AMPH APPL1 ARSL ASB5 ASTN1 ATF7IP ATP12A ATP6V0A4 BACE2 BANF2 BBS7 BHLHE22 BMP4 BMP7 BRCA1 CABP1 CALCB CALCR CCR7 CDCA7 CDKN2D CDX1 CDX2 CDX4 CENPE CHCHD7 CHRD CHTF8 COL22A1 COMMD6 CRYGD CSMD1 CTBP2 CYFIP2 DDX6 DEPDC1B DHX57 DIO3 DMRTA1 DNMT3B DYRK1A EDDM3A EEA1 EGFL7 ELP5 EMILIN3 ENOX2 ENSA EPHA8 EPM2A ESS2 FAM110A FAM167A FBLN1 FBXO17 FBXO32 FBXW11 FECH FGF13 FGFBP1 FGFBP3 FNTA FOXK2 FUT2 GALR2 GART GATA4 GCNT2 GPR107 GPR83 GPX2 GRID2 GSC GSTZ1 GTPBP10 GYG2 HAP1 HBG2 HCLS1 HDAC5 HLA-DQA1 HLA-DRA HLA-DRB1 HLA-DRB5 HMCES HMGXB4 HOXD1 HTR3A ICA1 IFRD1 IFT88 IGSF8 IL2RB INKA2 INSIG1 IRF7 IRS4 IRX1 IRX4 KCNJ4 KCNRG KCTD8 KDM5D KIF25 KLHL17 KMT2C LAD1 LAT LGALS12 LMBR1L LMO3 LY6G6D MCM9 MESP1 MFAP2 MFSD2A MLXIPL MOBP MOCS3 MPG MRPL4 MRPL47 MYADM MYO18A MYO19 NAA16 NASP NCALD NDRG4 NDUFAF5 NECAB3 NLRP12 NUDT15 ODF2L OR2A1 OR52A1 P2RY1 PABPC5 PAMR1 PAQR6 PCDH20 PCDHA3 PCDHAC1 PIGA PIGP PIP4K2A PITPNC1 PLA2G2A PLAC1 PODXL PPIL3 PRAC1 PRDM14 PRDX2 PRSS2 PRSS35 PSMA1 PTPRS RAB12 RAB15 RASA2 RASEF RGPD1 RIOK3 RIT2 RMP64 RNF34 RNF41 RPS4Y1 RUNX1T1 SACK1E SCD5 SDK1 SENP7 SFN SFTPB SIGLEC12 SLC2A14 SLC38A5 SLC41A3 SLCO4C1 SMG6 SPN SREBF2 SRY SST STEEP1 SUPT20H SYNE2 SYT14 TCEA2 TCERG1L TGIF1 THRA TMEM74 TMEM8B TMSB4Y TOE1 TPM3 TRIM35 TRIM36 TSC22D3 TTC16 UBE2A UBE2D3 UMPS UNG USP2 VANGL1 VPS8 WAC WNT16 WNT3A WWOX ZHX1 ZNF189 ZNF200 ZNF530 ZNF560 ZNF701

Column: pone.0013703.s003.xls-3a-Unnamed_1
Genes (492): A1CF ABCA3 ABCC8 ABCG4 ABHD17B ABLIM2 ABR ABTB2 ACP5 ACTL6B ADA2 ADAM8 ADK AFF2 AGAP4 AKAP3 ALPG AMER2 AMMECR1 ANK3 ANKRD27 ANXA11 AP4M1 APOB APOBEC3H ARC ARHGAP15 ARHGAP45 ARID2 ARMC12 ART3 ART4 ASL ATAT1 ATP1A2 ATP6V1B1 ATP8A2 AURKC AZU1 B9D1 BACH2 BARHL1 BCKDHB BIK BOC BRF1 BRSK2 BRWD1 BUB1B C17orf75 C1QL4 C1QTNF5 C1QTNF6 C1orf116 C1orf162 C3orf62 CA9 CABP2 CABP7 CACNA1F CACNA1G CACNA2D3 CADM3 CALN1 CAMK2B CAPN13 CAPN7 CASZ1 CBFA2T2 CCDC183 CCDC43 CCDC9 CD300A CD74 CDH24 CDHR2 CDO1 CELF3 CELF5 CENPO CFAP91 CGGBP1 CHAC1 CHGB CHI3L2 CHML CIMAP1D CLEC10A CLEC4G CLK4 CMTM1 CMTM3 CMTM4 CMYA5 CNNM1 CNOT7 CNTFR CNTN2 COL20A1 COL9A1 COL9A3 COLQ COX15 CPLANE2 CPLX1 CPN1 CPNE2 CPNE4 CPT1A CPZ CSAG3 CSMD2 CTNND1 CTNND2 CUX2 CYP26B1 CYP2D7 CYP2F1 CYP46A1 DBF4B DCHS1 DDX31 DDX3X DEFB123 DIPK1A DIPK1B DIPK1C DISP1 DLX1 DLX3 DLX5 DNAH1 DNASE1 DNHD1 DNTT DOCK3 DOK5 DPEP1 DYNLT5 DZIP3 EBF1 EBF3 ECE2 EGR2 EGR3 ELAVL4 ELL3 ELMOD1 EMID1 EMX1 ENAH ENTPD5 EPB41L4B EPG5 EPHA10 EPHB3 EPOR ERLIN2 ETFB F9 FAM135A FAM181A FAM209B FANCA FBXO16 FBXO43 FBXW8 FCHSD1 FGD3 FGF20 FGFR1 FKBP1B FMO4 FOXN4 FRA10AC1 FREM1 G2E3 GAREM1 GARNL3 GATA3 GATA5 GCGR GCH1 GDF11 GFRA3 GNA15 GNAO1 GNAT1 GNG8 GOLGA6B GON7 GORAB GPBAR1 GPKOW GPR153 GREB1L GRIA2 GRIN3B GRK4 GRM3 GTPBP1 GUCA1B H2BC9 HCK HCRT HMX2 HOMER1 HPCA HPS5 HRK HS6ST1 HTR7 IFI44L IFNLR1 IKZF3 IL11RA ILDR1 ILKAP INTS2 IRF8 ITGA2B ITIH4 ITPR1 IZUMO2 JPH4 KAT6B KCND1 KCNH2 KIAA1328 KIF24 KLHL25 KLK6 KRTAP19-6 KYNU LAMB3 LCA5 LCLAT1 LCN2 LCP2 LEP LGI1 LGI2 LHX2 LHX5 LIPE LIX1 LMO1 LNX2 LPL LRP5 LRRC2 LRRC56 LRRC61 LST1 LY6H MAFG MAN2A2 MAP1LC3C MAP3K8 MAPK4 MATK MAX MBOAT2 MCCD1 MED1 MEST MGAT2 MIB1 MMP25 MMRN1 MORN4 MPIG6B MROH8 MST1R MTMR2 MYO1E MYO7A NCAN NDRG2 NELL1 NEUROG2 NF1 NFATC4 NFIA NIT1 NKX2-5 NKX6-2 NLGN3 NNT NOTCH4 NPAS4 NPHS1 NPPA NPTXR NRCAM NRN1L NRXN1 NTRK3 NTSR1 NUP155 OBSCN OGDH OLIG2 OLIG3 OPCML OSBP2 OTP PADI3 PAK5 PAPLN PAPOLG PCDHB4 PCDHB9 PCSK4 PDE6G PDE8B PELI3 PGAM2 PGM5 PHETA2 PHYHD1 PIWIL2 PKD1L2 PKP3 PLCH1 PLEKHA7 PLEKHB2 PODN POU3F2 POU4F1 PPIL2 PPIP5K1 PPM1J PPP1R9A PPP2R2B PRB3 PRDM9 PRKCG PRSS27 PRTFDC1 PSD2 PTGIR PTK6 PTPN13 RAD21 RAMP3 RAPGEF1 RASGRP1 RASSF1 RDH12 REPS1 RERE RFX2 RGL3 RGR RGS11 RHPN1 RIMS2 RNF157 ROBO2 RPS6KA3 RSAD1 RUNDC3A RUNX3 RYR3 SAMD11 SARDH SASS6 SCARA3 SCML1 SCNN1G SETDB2 SEZ6 SHBG SHD SIX6 SLC13A3 SLC29A4 SLC32A1 SLC35D4 SLC4A1AP SLC52A1 SLC5A8 SLC7A9 SLIT1 SLX4IP SMAD5 SMG8 SMOC1 SNAI3 SNCG SNRNP48 SORBS1 SORCS1 SORCS2 SOX10 SPARCL1 SPECC1 SPEM2 SPIB SPINK5 SPMIP5 SPRY1 SPTBN4 SSUH2 ST8SIA6 STAG2 STK16 STMN4 STON1 STX16 STX18 STXBP6 SULT1A3 SULT4A1 SULT6B1 SUOX SYN3 SYP SYT3 TACR3 TACSTD2 TADA2A TARS2 TCF12 TCF15 TCOF1 TCP10L TDRKH TENT5C TF TFAP2B TFPI TH TIGD6 TIPE1 TLE5 TLE6 TMC4 TMCO4 TMEM266 TNNI3 TOX TOX3 TRMT10B TRPC6 TRPV4 TSHZ2 TSPAN15 TTC3 UBXN10 UBXN11 UCMA UNC13D USP54 VILL VIPR2 VPREB3 VWC2 WDR31 WIPF2 WIPI2 WNK2 XK ZBTB12 ZDHHC22 ZDHHC9 ZFP2 ZFYVE1 ZIC5 ZKSCAN1 ZMIZ2 ZNF155 ZNF2 ZNF248 ZNF304 ZNF326 ZNF333 ZNF346 ZNF438 ZNF442 ZNF451 ZNF566 ZNF606 ZNF607 ZNF687 ZNF691 ZNF74 ZNF75D ZNF81 ZNHIT3 ZXDA

Column: pone.0013703.s003.xls-5a-Unnamed_1
Genes (113): ABHD12 ABT1 ACSL4 AGFG2 AHNAK AKAP12 AKIP1 AMZ2 ANKRD36 ARL9 ARPC4 ARRB2 ASPHD1 ATP5MK B3GALNT1 BEND6 BMAL1 C6orf89 CAV2 CD44 CDC42EP3 CEP19 CLTA COX14 DDR1 DKK3 DNAJC15 ECM1 EDIL3 ELAC1 ELOVL1 FAM91A1 FKTN FN1 FXR1 G6PD GADD45B GLB1 GOLT1B GOSR1 GRB10 GTF2A1 GTF2I H4C8 HAS2 HIP1R HOXC8 IFI6 IFIT3 IKBIP IL15 IL6 INO80 ITGA2 ITGB1 ITGB4 LRP8 MAGED4 MANSC1 MAP1B MDFIC MGLL MYC NAA30 NBPF3 NOP9 PAIP1 PAOX PDGFD PFKL PLPP2 POFUT1 PRKAR1A PROSER1 PRPF38A PRXL2C PTPN9 PTPRR RAMAC RBPJ REPS2 RSU1 SDC1 SERINC3 SERPINB8 SERPINE1 SFPQ SH2D1A SH3RF2 SIRAL2 SLC1A1 SMARCC2 SMIM3 SMPD1 SMTN SNAP29 SNURF SOD2 SORBS3 SRI SYTL3 TCP1 TCTN3 THEM4 TMPRSS7 TP53BP2 TRADD UVSSA WIPF1 YWHAZ ZNF655 ZSCAN26 ZWINT

Column: pone.0013703.s003.xls-6a-Unnamed_1
Genes (325): AASDHPPT ABHD14B ABL2 ACOT4 ACSS1 ADCY9 ADD1 ADGRG6 AJUBA AKR1A1 ALAS1 ALDOA ANAPC16 ANKRD1 AP5M1 APH1A APLP1 APOLD1 ARF1 ARFRP1 ARHGDIG ARMH4 ARRDC1 ASAH1 ASTE1 ASTN2 BAIAP2 BAX BCL2A1 BCORL1 BDNF BIN3 BMERB1 BNC1 BRD4 C21orf91 CA12 CA5B CACNA1B CADM4 CALB2 CALCOCO1 CALCOCO2 CAMKK1 CAPS CBX2 CBX4 CCDC8 CCDC80 CCM2 CCNB1IP1 CCZ1B CDH10 CDH15 CDKN1B CEP290 CFAP300 CFD CFLAR CGB5 CLDN18 CNTROB COG5 COL16A1 COMT CORO2B CORO6 CRELD1 CROT CRYL1 CSDC2 CSPG4 CST7 CSTPP1 CTTNBP2NL CUTA CX3CL1 CYFIP1 DAAM2 DCLK2 DCTN1 DEPP1 DIXDC1 DNAJC4 DNER DOHH DPY19L4 DRC7 DZIP1L EDN1 EFNA1 ELMO2 ENG ENTR1 EPS8L1 ERP27 EXTL1 FBRS FBXO10 FBXO11 FGD4 FGFR3 FILIP1L FKBP8 FMNL2 FNDC3A FOXC2 FSTL3 GABBR1 GALNT10 GLS GLUD2 GNAS GOLGA8A GOLGB1 GOPC GPX1 GSKIP GSN GTPBP2 HARBI1 HEMK1 HM13 HMGA2 HOXA5 HOXB1 HOXC6 HPS4 HRAS HSPA4L HSPB2 IER5L IFI16 IFI27L1 ING4 INVS IP6K1 IPPK ISCA1 ITPRID2 ITSN1 JHY JOSD2 KCMF1 KCNJ16 KCNJ2 KDM5C KHK KIAA0319L KIAA0753 KIF12 KLC2 KLF9 KLHL13 KRT7 LCOR LENG8 LHFPL6 LIN7B LMCD1 LOXL4 LPAR5 LRRC4C LTB LTBP4 LY96 MAMLD1 MAP2 MAP3K14 MAPKBP1 MARCHF4 MDGA1 MEAK7 MED23 MED9 MEF2A METRNL MID2 MMP24 MRC2 MRPL1 MRPL27 MSC MXRA8 MYLK MYO10 MYOM1 MYRF NDP NDRG1 NFAT5 NFKBIB NGF NIPA2 NKAIN3 NKAIN4 NME2 NMT2 NNMT NOL3 NPTN NRG3 NTF3 NTN4 NXPH4 OSBPL2 OSBPL3 OTUD5 PARP6 PATE2 PCBP4 PDCD10 PDLIM3 PEX11A PHF23 PKIA PKNOX2 PLCH2 PLEKHH3 PPP1R14C PPP1R3C PPP1R3D PPP2CB PPP2R3B PRKCI PRKCZ PRKD1 PSD3 PSMD10 PSORS1C1 PTPRB PURA QNG1 RAB11B RAB18 RAP1GDS1 RAX2 RBPJL RCHY1 RELN RGS14 RGS7 RNF213 RNF217 RO60 RSBN1L S100A2 SAMD14 SARM1 SBNO2 SCG2 SCMH1 SCRG1 SDCCAG8 SHOC2 SIL1 SIPA1L3 SIRPA SLC39A13 SLC39A6 SLC40A1 SLK SMC2 SMIM29 SNRNP200 SNRPD2 SP110 SPACA9 SPRYD7 SRPK2 SRR ST7L STAM2 STAP2 STARD13 STAT4 STBD1 STK10 STOML1 STX5 SUSD6 SYNGR1 SYPL1 TBX19 TCIM TECTA TGFB1I1 TGFBR2 THSD4 TMEM129 TMEM63B TNFAIP3 TNNT2 TOM1L2 TPCN1 TREX1 TRIM56 TRMT2A TSHZ1 TSPYL5 TTC7A UBA6 UBE4A USP47 VPS11 VTI1B WDR97 WIPF1 WNT2B WNT5A WNT7B YIPF2 YY1 ZBTB20 ZCRB1 ZFP3 ZNF266 ZNF280D ZNF385A ZNF433 ZNF467 ZNF471 ZNF559 ZNF608 ZNF805

Column: pone.0013703.s003.xls-7a-Unnamed_1
Genes (616): ABCB1 ABCB4 ABCB8 ABCC3 ABHD5 ABLIM3 ACAP2 ACTR3 ADAMTS5 ADAMTS6 ADAMTSL1 ADAMTSL5 ADAP2 ADCY7 ADGRB2 ADIRF ADRA1B ADRA2B ADRB2 ADTRP AHR AKT1 AKT1S1 ALG8 ALOX5AP ALPK1 AMZ1 ANKHD1-EIF4EBP3 ANKRD34A ANPEP ANXA10 ANXA3 AOPEP APBB1IP ARHGEF1 ARHGEF25 ARID5A ARL4C ARMCX3 ARSJ ASB6 ASB8 ATF3 ATG2B ATOH8 ATOSA ATP6V1G2 ATP7A ATP8B1 ATP8B2 ATRN ATXN1 AVEN AZI2 B4GALT1 BAG1 BHLHE41 BIRC3 BLOC1S2 BLVRB BMP1 BORCS6 BPGM BST1 BTN3A2 C10orf67 C14orf119 CALD1 CALHM5 CAPG CAPN2 CARTPT CAST CAVIN2 CBLN2 CBLN3 CCDC190 CCDC68 CCNG2 CCNH CCPG1 CCR10 CD109 CD1C CD59 CD68 CDC42 CDC42EP1 CDH13 CDH5 CDK11A CDKN2B CEP170B CFAP44 CFL2 CGB1 CHPT1 CLDN2 CLIC3 CLIP4 CLSTN2 CLTB CLTC CMPK1 CNNM2 CNRIP1 COL8A1 COPZ2 CORO1A COTL1 CPA4 CPE CPEB4 CPN2 CREB3 CRISP2 CRNN CRYAB CSTF1 CTF1 CTSC CUL4A CXCL8 CYB5R4 DAW1 DCAF6 DCDC2 DCN DDHD2 DDX42 DDX49 DEAF1 DEDD DENND2D DENND3 DISP2 DLC1 DMRT3 DMTN DNAJB14 DNM3 DOCK10 DOCK5 DPY19L2 DRC9 DSEL DTD2 DUSP8 ECE1 EDN2 EDNRA EEF1D EHD2 EIF2S1 ELAPOR1 ELK3 ENTPD7 ERC1 ERGIC2 ESAM ETS1 EXOC4 EYA4 F3 FAM114A2 FAM53B FAP FBLN5 FBN1 FBXL17 FBXL8 FBXO22 FBXO38 FBXO4 FBXO6 FCRLB FGF5 FHIP2B FLNA FLRT3 FOXS1 FRMD5 FRRS1 FZD6 FZR1 G3BP2 GABRB1 GALNT14 GALNT5 GALNT6 GAS2L1 GBP1 GBP2 GBP3 GCNT3 GDF5 GGA3 GGH GINM1 GLIPR1 GLIS3 GLMN GLRB GMPR GOLGA4 GPAT3 GPBP1L1 GPRASP2 GPRC5A GREM1 GRK5 GSTM3 H1-2 H2BC21 HACE1 HDAC11 HECW2 HERC4 HEXA HHAT HIC1 HKDC1 HOXA10 HOXA2 HOXA3 HOXA4 HOXA6 HOXA7 HOXA9 HOXB4 HOXB5 HOXB7 HOXB8 HOXC11 HOXC9 HOXD10 HOXD4 HSD17B1 HSPA13 HSPB3 HSPB6 HSPB8 HSPG2 HYAL2 IER3IP1 IFI27L2 IFI44 IFIT2 IFNE IGFBP1 IL11 IL12A IL17RA IL7R INCA1 INPP4B IRAK2 ITGA11 ITGA3 ITGA4 ITGB3 ITGB8 JAZF1 JPH2 JRKL KBTBD3 KCNIP3 KCNJ8 KCNK3 KCNK6 KCNMA1 KIF1C KIRREL1 KLHL27 KLK1 KRT23 KRT34 KSR1 L3HYPDH LACTB LAMA3 LAMB1 LBH LCAT LCOR LCTL LGALS3 LIF LIMS2 LMAN1 LMOD1 LOXL1 LPCAT2 LPIN3 LRP1 LRP12 LRRC31 LRRC32 LRRC8C MANBAL MAP2K3 MAP3K7CL MAP6 MAPK11 MAPK8IP3 MATCAP2 MATN2 MAVS MBNL1 MBNL2 MCC MCTS1 ME1 MET MFAP5 MGP MGST1 MICAL2 MICALL2 MINPP1 MKNK1 MLKL MLX MMP1 MMP14 MMP7 MNAT1 MNMIP1 MOB3A MPHOSPH6 MPP4 MRAS MSL3 MSRB3 MTMR6 MUC1 MYLK2 MYOCD MYOM3 NABP1 NAV3 NCAM1 NCKAP5 NCOA1 NDOR1 NEK11 NF2 NFIC NFIL3 NMNAT1 NMNAT3 NMRK1 NOG NOL10 NPR3 NR2F2 NR3C1 NRGN NSD3 NSUN3 NT5E NTNG1 NXPE3 OGFRL1 OLAH OLR1 OR2H2 OR2W3 OSGIN1 OSMR OSR1 OTUD4 OXSM OXTR P2RX7 PAG1 PALM2AKAP2 PAPPA PAPSS1 PAX8 PBXIP1 PCDH7 PCDHGB5 PCDHGB6 PDE1C PDGFC PDLIM4 PEAR1 PEG10 PGLYRP4 PHACTR4 PHC3 PHF20L1 PHF7 PHLDA2 PHLDB2 PICALM PIGF PIGM PIGZ PLCB4 PLCD4 PLD1 PLD3 PLEK2 PLK2 PLP2 PLPP4 PLPPR4 PLXNB3 PNOC POPDC3 PPARA PPARD PPP2R3A PRADC1 PRAF2 PRDM8 PRKACA PRPF18 PRRT1 PRSS23 PRSS3 PSD4 PSMB8 PSME1 PSMF1 PSTPIP2 PTGER1 PTGER2 PTGER4 PTGS2 PTHLH PTPN14 PTPRE PXN QKI RAB30 RAB9B RABGGTA RARB RASSF4 RBL1 RBM3 RCAN1 RECK REEP2 REP15 RGS4 RGS5 RHEX RHOB RHOJ RIGI RIN1 RIN2 RNASEL RNPEPL1 RPS6KA6 RPS6KC1 RPSA RRAD RSPO4 RTL8B RUNX2 RUSC2 S100A1 S100A3 SACS SAMD4A SAMD9 SBDS SCARF2 SCUBE3 SEC14L2 SEC24D SEMA4B SEMA7A SERPINB7 SGCB SGIP1 SH3KBP1 SH3TC1 SH3TC2 SHC3 SHC4 SIM2 SIRT2 SIX1 SIX2 SLBP SLC10A7 SLC1A4 SLC22A4 SLC25A20 SLC25A25 SLC26A2 SLC26A6 SLC2A5 SLC35E4 SLC36A1 SLC41A2 SLC5A3 SLC67A1 SLIT3 SNPH SP100 SPAG1 SPATA7 SPOCD1 SPTLC3 SQOR SRGN SRPK3 SRPX2 SSR3 STAC STIMATE STING1 STMN1 STX11 SUN3 SYNC SYNPO2L SYT15 SYT16 SYTL4 TACC2 TAF13 TAF9 TBC1D10A TBC1D9 TBXAS1 TCEA3 TCEAL9 TCF21 TCIRG1 TFPI2 TGFB2 TGFB3 TGM2 THBS3 THSD1 TICAM1 TIMM8B TINAGL1 TLR4 TMBIM1 TMEM154 TMEM156 TMEM217 TMEM25 TMSB4X TMX4 TNFAIP8 TNFRSF10D TNFRSF11B TNFSF10 TNFSF12 TNFSF9 TNS1 TP53INP1 TPGS1 TRAF7 TRHDE TRIM16 TRIM33 TRIM38 TRIM4 TRIM47 TRIM58 TSLIG3B TSPAN10 TSPAN13 TSPAN8 TSPYL2 TTC7B TTLL7 TUBA4A TULP4 TXNDC9 UAP1 UBD UBQLN3 UBR7 UBTF UCN2 UEVLD UFD1 UGT1A6 UGT2B7 USE1 USP40 VCAM1 VEGFB VEGFC VGLL3 VWA8 WHAMM WNK4 WSB2 WT1 WWC2 WWTR1 ZBED2 ZBTB47 ZC3H8 ZDHHC16 ZEB2 ZFHX4 ZFYVE27 ZHX3 ZNF335 ZNF439 ZNF740 ZPLD1

Column: pone.0013703.s006.xls-a-Unnamed_1
Caption: in maintaining self-renewal and pluripotency (Figure 6B, the corresponding gene list is presented in **Table S6**)  Complete list of 525 core self-renewal genes as reported in Figure 6B. Spreadsheet a–c: Core self-renewal signature, 525 genes, (a) GL, (b) DFACha, (c) DFAClu.(0.67 MB XLS)  Click here for additional data file
Genes (469): ABHD12B ACSBG1 ACTA1 ACTN3 ADAMTS19 ADAMTS9 ADAMTSL2 ADCY1 ADGRV1 ADRA2C AGMAT ANGPT2 ANO2 AP3B2 APLNR APOA1 APOA2 APOC1 AQP6 ARHGAP28 ARHGAP4 ARHGAP9 ARHGEF16 ARHGEF39 ARK2C ARSG ASCL1 ASF1B ATF7IP2 ATP9B ATXN2L AXIN1 B3GAT1 BANP BCAS3 BCL11A BEND4 BEND5 BEX5 BLM BSN BST2 C11orf71 C1QL1 C1orf56 CA14 CA2 CA4 CACNA1E CAMKV CAMTA1 CAND2 CBLN1 CCDC17 CCDC171 CCDC3 CCKBR CD247 CDC6 CDC7 CDH1 CDH23 CDH3 CDK3 CEACAM1 CEP152 CEP72 CHAF1A CHGA CHRNA3 CHST13 CHST6 CITED1 CKMT1A CLCN2 CLIC6 CLPSL2 CLTRN CNMD CNTNAP2 COBL COL23A1 COL9A2 COP1 COQ8B CPAP CRABP1 CRYM CSPG5 CST1 CTSH CXXC4 CYP27B1 CYP4X1 DACT2 DCTN3 DLK1 DLL3 DNASE1L1 DPPA4 DRAXIN DRC11 DSCC1 DTNB DUSP16 DYNC1I1 DZANK1 EAF2 ECEL1 EFNB1 EIF6 EME1 ENPP1 EOMES EPHA3 EPHB1 ERC2 ERGIC1 ETV4 F11R FAAH FABP7 FAM110D FAM184A FAM43B FARSB FBN3 FBP1 FBXL16 FBXO15 FGD5 FNBP1L FOLH1 FOLR1 FRAT1 FRZB FUT6 FZD5 FZD8 GAD1 GADD45G GAL GALNT18 GATM GBX2 GDF3 GGT1 GGT7 GLDC GNA14 GNB3 GNG4 GNG7 GPC3 GPM6B GPR3 GPRC5B GRIK5 GRM8 GRPR GZF1 HAND1 HAPLN4 HASPIN HELB HERC5 HESX1 HEY2 HOXD3 HPGD HS3ST1 HTR1E IGDCC3 IGSF1 IGSF21 IGSF3 INSM1 IQGAP2 ISLR2 ITLN2 JPH1 JPH3 KANK4 KBTBD8 KCNF1 KCNG2 KCNK12 KCNMB1 KCNN3 KCNQ2 KDR KIAA0408 KIF1A KIF23 KIF5C KLF15 KLHL23 KLRG2 KNL1 L1TD1 LAMC3 LAMP5 LCP1 LDLRAD3 LEF1 LEFTY1 LEFTY2 LEMD1 LGALSL LHX6 LIG3 LIN28A LIN28B LIN9 LINGO1 LRRN1 LTB4R MAFB MAFF MAL MAMDC4 MAP4K4 MAPK15 MAPK8IP1 MARK1 MASTL MDN1 MED17 MFHAS1 MFNG MIIP MISP MKI67 MOB3B MRAP2 MSI1 MT1H MTBP MTO1 MUTYH MYB MYBBP1A MYCN MYH3 MYL7 MYT1 N4BP3 NANOG NAP1L3 NECAB2 NEFL NEFM NELFA NELL2 NKD1 NKD2 NMNAT2 NMU NODAL NOS3 NPAT NPTX2 NPY NSG1 NSUN7 NT5M NUP210 ORC4 OTX2 PACSIN1 PARD6A PARM1 PASK PBX4 PCDH17 PCDH19 PCDHB5 PCP4 PDE3B PDE6B PDZD4 PEMT PFKFB2 PGAP1 PGBD5 PHF21B PHLPP1 PIP5KL1 PIPOX PLA2G3 PLA2G6 PLAC8L1 PLEKHB1 PLEKHH1 PLLP PLP1 PMEL PNMA3 POU2F1 POU5F1 POU5F1B PPARGC1A PPARGC1B PPM1E PPP1R1A PPP2R2C PRODH PRSS8 PTCH1 PTCHD1 PTP4A3 PTPRA PTPRD PTPRZ1 QTGAL RAB25 RAD54L RAMP2 RAPGEFL1 RASL11B RDM1 RECQL5 REEP1 RFC3 RGS16 RHBDL3 RIMS3 RIPPLY3 RND1 RNF175 RPP25 RPRD2 RPRM RPRML RPS6KL1 RRAGD RTN1 RTN4R SALL1 SALL4 SAPCD1 SART3 SCAND3 SCG3 SCGB3A2 SCLY SCML2 SDK2 SEMA4A SEMA5B SEPTIN3 SERPINA5 SFRP2 SH3GL2 SH3GL3 SKA3 SLC13A5 SLC15A2 SLC16A9 SLC25A18 SLC25A21 SLC25A35 SLC27A2 SLC30A3 SLC35F1 SLC6A15 SLC7A3 SLC8A2 SLFN13 SMN1 SMN2 SNN SNORC SNTG2 SORL1 SOSTDC1 SOX2 SOX21 SOX8 SPAG5 SPATA6 SPATS1 SPINK1 SRGAP3 ST3GAL6 ST8SIA2 ST8SIA5 STRC SURF2 SUSD3 SYK SYN2 SYNDIG1 SYT13 SYT4 SYT6 TAB1 TCEAL2 TEPSIN TET1 TFAP4 TFF3 THBS4 TIAM1 TICRR TIMP4 TLE2 TM4SF18 TMC7 TMCO6 TMEFF2 TMEM121B TMEM31 TMEM88 TMT1B TNFRSF10C TNMD TPRN TRAIP TRDMT1 TRIM17 TRIM41 TRIM9 TSPAN7 TSPOAP1 TTLL4 TTR TTYH1 TXLNG UGT3A2 UHRF1 UNC79 USP19 USP21 USP44 USP45 UTF1 VAV2 VCPKMT VCX3B VENTX WDR62 WHRN ZBTB39 ZBTB46 ZCCHC12 ZDHHC11 ZIC2 ZIC3 ZIC4 ZNF101 ZNF165 ZNF202 ZNF300 ZNF311 ZNF397 ZNF417 ZNF418 ZNF423 ZNF483 ZNF502 ZNF507 ZNF510 ZNF625 ZNF644 ZNF660 ZNF763 ZSCAN10 ZSCAN12
